Paper: PMC12406092
Gene lists read by software from the paper's tables and supplementary files (Rummagene). Names were converted to human gene symbols, whatever the organism studied; row order is not kept.

Column: JEZ-343-893.nxml-Table_1-Unnamed_0
Genes (9): TERF2, TERF1, TERF2IP, POT1, TPP1, TERT, PRDX1, NR3C2, SOD1
